Paper: PMC9468840
Source: Rummagene, which extracts columns of genes from supplementary tables. Genes are given as human symbols even where the study used another organism, and not in the table's order.

Column: etm-24-04-11571.nxml--ID
Caption: the BA group. The top 10 upregulated and downregulated DEmRNAs and DElncRNAs are in **Tables II**  Top 10 up- and downregulated DEmRNAs between BA liver tissues and CC liver tissuesHBBGPC3IGF2BP1AFPACSL4HIST1H2AJRAB3BHIST1H3BCCL20HIST1H2BOCYP1A2HSD11B1AKR1D1GNMTGREM2CYP3A4MT1ADSG1UGT2B7WDR72
Genes (19): H2BC17 IGF2BP1 RAB3B GNMT UGT2B7 CYP1A2 HBB GPC3 MT1A GREM2 DSG1 H2AC14 CCL20 HSD11B1 ACSL4 WDR72 CYP3A4 AKR1D1 AFP

Column: etm-24-04-11571.nxml--Symbol
Genes (20): WDR72 CYP1A2 MT1A CYP3A4 IGF2BP1 DSG1 RAB3B GNMT CCL20 AFP HSD11B1 H2AC14 ACSL4 UGT2B7 H2BC17 H3C2 HBB GPC3 AKR1D1 GREM2
